Paper: PMC9202130
Gene lists read by software from the paper's tables and supplementary files (Rummagene). Names were converted to human gene symbols, whatever the organism studied; row order is not kept.

Column: 12864_2022_8654_MOESM3_ESM.xlsx-overlap_table-Unnamed_4
Caption: models, we found them to be largely in line with known trait biology (Fig. **3**)  Additional file 3: Table S3. Full Coefficient_Names. Features returned by TSABL models. Columns are Identifier, Type, Mark, Name, autoimmune, ECG, lipids, platelets, RBC, WBC; the last 6 columns contain the coefficient values for the named model
Genes (21): SUPT20H, EP300, GATA1, CHD7, EZH2, HNF4G, RUNX3, YY1, SIX5, NSD2, SPI1, STAT3, NFATC1, CEBPD, IKZF1, NCOR1, CHD1, TBL1XR1, CHD4, FOSL2, POLR2A
